Gene lists read by software from the paper's tables and supplementary files (Rummagene). Names were converted to human gene symbols, whatever the organism studied; row order is not kept.

Genes (6): IL22 IL4 IL5 IL2 IL9 IL13
Column: fimmu-16-1501609.nxml-Table_2-Cytokines_2

Paper: PMC11880265
